Paper: PMC4855253
Gene lists read by software from the paper's tables and supplementary files (Rummagene). Names were converted to human gene symbols, whatever the organism studied; row order is not kept.

Column: bcj201618x3.xlsx-Supplemental_table_2_txt-gene_symbol; bcj201618x3.xlsx-Supplemental_table_2_txt-ensembl_gene_id
Caption: Click here for additional data file
Genes (28): PACSIN3, GLRA1, ADGRG4, S100A11, STARD6, CPSF3, MITF, CNGB1, NR2E1, CDON, NTRK2, GOLGA8T, TMEM86B, NTRK3, MRPL54, GBA3, ARMCX5, DMXL1, NOTCH3, CYP4A11, CSMD2, PEX1, NR4A3, ERC2, FAM178B, OIT3, MEX3C, FAM13A

Column: bcj201618x2.xlsx-Supplemental_table_1_tcells_txt-gene_symbol
Caption: Click here for additional data file
Genes (44): KTN1, CDS1, DYNLRB2, EEF1A1, SLC6A15, ZBTB7A, ANKRD30B, NCOR1, CPVL, REV3L, HERC4, PAN3, TET2, LCN12, ATAD5, DNM2, IFFO1, CCAR1, SRCIN1, RAB3B, GFRA1, ERLEC1, OR2A2, SPTBN4, ELAVL4, CNST, PRPF8, MINDY3, CMYA5, IMPDH1, ZKSCAN3, TPD52, ZNF280B, FANCF, DSG4, HCST, PSTPIP1, DNAH5, TECTA, MAP3K7CL, NPM1, NDUFV2, FSHR, ST13

Column: bcj201618x2.xlsx-Supplemental_table_1_tcells_txt-ensembl_gene_id
Caption: Click here for additional data file
Genes (42): CCAR1, CMYA5, SPTBN4, PAN3, KTN1, CDS1, NPM1, REV3L, RAB3B, OR2A2, CNST, NCOR1, CPVL, DNM2, TECTA, FANCF, IFFO1, EEF1A1, DSG4, HCST, SLC6A15, NDUFV2, DNAH5, TPD52, HERC4, IMPDH1, DYNLRB2, ANKRD30B, PRPF8, MAP3K7CL, ZKSCAN3, PSTPIP1, ZBTB7A, FSHR, GFRA1, ATAD5, ST13, MINDY3, LCN12, ELAVL4, ERLEC1, TET2
